Gene lists read by software from the paper's tables and supplementary files (Rummagene). Names were converted to human gene symbols, whatever the organism studied; row order is not kept.

Genes (8): CDT1, ORC6, KIF18A, PLK4, CDC45, CEP55, KIF23, MCM10
Column: fimmu-16-1541252.nxml-Table_1-gene

Paper: PMC12006083
